Source: Rummagene, which extracts columns of genes from supplementary tables. Genes are given as human symbols even where the study used another organism, and not in the table's order.

Genes (9): FASN, ABCB1, GAPDH, MVP, HIF1A, POU5F1, ABCG2, SOX2, SLC7A11
Column: mmc1.docx-1-Genes

Genes (7): ABCG2, GPX4, GAPDH, FASN, ABCB1, MVP, SLC7A11
Column: mmc1.docx-2-Antibody

Paper: PMC12022685
